Paper: PMC8666365
Source: Rummagene, which extracts columns of genes from supplementary tables. Genes are given as human symbols even where the study used another organism, and not in the table's order.

Column: JCTH-9-798-s003.docx-0-Gene; JCTH-9-798-s005.docx-0-Gene; JCTH-9-798-s004.docx-0-Gene
Caption: ICGC cohort (Fig. 5D). The clinical significance of each identified IRG is shown in **Supplementary Tables 1**  Association of clinicopathologic characteristics with the IRGs and prognostic signature in TCGA cohort  Click here for additional data file
Genes (8): BIRC5, FIGNL2, IL17D, MAPT, RBP2, ROBO1, SPP1, STC2
